Gene lists read by software from the paper's tables and supplementary files (Rummagene). Names were converted to human gene symbols, whatever the organism studied; row order is not kept.

Genes (143): AGL AGPS AK5 ALDH4A1 ALG2 AMPD3 APC ARG2 ASCC3 BCAP31 BICRAL BTNL9 CALML6 CCL5 CCND1 CD24 CDK2AP1 CHN2 CIMIP2B CLCC1 CLPS COA4 COL28A1 COL4A5 COMMD10 COX6B1 CRISPLD1 CTNNAL1 CTSZ DCAF10 DHCR7 DHX37 DLG4 DXO EEF1E1 ELP5 ERAP2 EXD1 FADD FAM151B FBXW9 FERMT3 FGD2 FKBP10 FRYL GALNT18 GSTM5 GUCA1A HABP2 HK3 HOXC6 HSPA5 HYCC2 IGSF3 ITGA1 IYD JCHAIN KANK1 KCNC1 KCNK5 KCNN3 KLHL28 KLHL31 KRT25 KRT27 L2HGDH LAPTM5 LGALS3 LPXN MIER3 MNS1 MOCS1 MRPL14 MRPL16 MRPL44 MT-ND4L NAAA NAT9 NELFCD NHP2 NPC1 ODC1 OGFOD2 PAAF1 PCNX1 PDE1C PENK PGM2 PLAG1 PLCD1 PLCH2 PNMA1 POLH PREX2 PRPS2 PTDSS1 RAB11FIP2 RAB4B RAD54B RCE1 RCN1 RGS14 RGS22 RNF8 RPA2 RRM2B SBNO1 SELENOS SERPINE2 SFRP5 SLC2A4 SLC30A4 SOX6 ST6GALNAC4 ST8SIA2 STIP1 STX3 SUCLG2 SYNGAP1 TAGLN TBX18 TENT5B TINAGL1 TLE4 TMEM187 TMEM201 TP53INP1 TPM1 TSPAN17 TTC28 TTC9 TTLL7 UBE2J2 UHMK1 VEGFA WDR83 WDR93 WSCD1 ZCCHC2 ZMAT5 ZNF208 ZNF326 ZNF473
Column: pone.0184120.s029.xlsx-Sheet1-Unnamed_1
Caption: Chinese breeds, while in LD muscle tissue, the numbers were 45 and 57, respectively (**S12 Table**)  DEGs that overlapped with QTL.(XLSX)  Click here for additional data file

Genes (1468): AARD ABCB6 ABCB8 ABHD12B ABHD5 ABI2 ABT1 ACAA1 ACACA ACAD8 ACBD4 ACBD5 ACE ACLY ACO1 ACOT1 ACOT6 ACOT8 ACP6 ACSL4 ACSM2B ACSS1 ACSS2 ACTA2 ACTG2 ACTR5 ACVR1C ADA2 ADAM15 ADAM7 ADAM8 ADAMDEC1 ADAMTS14 ADAP2 ADGRE1 ADH7 ADO AFF1 AFF4 AGL AGPAT2 AGPS AGT AHCY AIFM2 AK5 AK7 AKAP1 AKAP6 AKAP7 AKR1B1 AKT3 ALAS2 ALDH1L2 ALDH3A1 ALDH4A1 ALG12 ALG14 ALG2 ALPK2 ALYREF AMACR AMBN AMDHD1 AMOTL1 AMOTL2 AMPD3 ANAPC11 ANGPTL7 ANK2 ANKRD16 ANKRD2 ANKRD28 ANKRD50 ANKRD53 ANO2 ANO3 ANO5 ANOS1 ANTXR1 ANTXRL AP1S2 APBA3 APC APOD APOE APOOL AQP1 AR ARG2 ARHGAP18 ARHGAP35 ARHGAP5 ARHGAP6 ARHGEF25 ARHGEF4 ARHGEF9 ARID5A ARL11 ARMCX1 ARMCX6 ARNT2 ARPC1B ARPP21 ARRDC2 ARRDC3 ASB5 ASCC3 ASH1L ASIP ASL ASNS ASPN ASPNAT ATF7 ATOH8 ATP1B2 ATP2B4 ATP2C1 ATP5MG ATP6AP1 ATP6V0A4 ATP8A1 ATRN ATXN7 AVIL AVPI1 B3GALNT2 BAG3 BAIAP2L1 BANF1 BANK1 BASP1 BAX BAZ2A BBS2 BBS5 BCAP31 BCL2A1 BCL2L11 BCL2L2 BDKRB2 BEND5 BET1 BEX1 BEX4 BICD1 BICRAL BID BLCAP BLOC1S4 BLTP1 BMP1 BMPR1B BMPR2 BPHL BRI3 BRWD1 BSG BST1 BTBD7 BTBD8 BTNL9 C19orf38 C1QB C4A C4BPA C5 C7 CA10 CA2 CACHD1 CACNA2D1 CACNA2D3 CADM1 CADM2 CALML6 CALR CAMK2A CAMKK1 CAP2 CAPG CAPN3 CAPS CARHSP1 CARM1 CARMIL1 CASTOR2 CAT CAVIN3 CBR1 CBR4 CBY1 CC2D2A CCDC125 CCDC146 CCDC18 CCDC80 CCDC85C CCDC88A CCDC91 CCL2 CCL21 CCL23 CCL24 CCL3 CCL3L1 CCL4 CCL5 CCN1 CCN5 CCNB2 CCND1 CCR1 CD151 CD163 CD164 CD1A CD24 CD48 CD53 CD58 CD63 CD68 CD74 CD82 CD9 CD99L2 CDA CDC42BPA CDC42EP2 CDC42EP3 CDK14 CDK15 CDK20 CDK2AP1 CDK2AP2 CDKAL1 CDKL4 CDKL5 CDKN3 CDNF CEACAM5 CELSR2 CENPU CEP350 CERS6 CERT1 CES3 CHCHD10 CHD1L CHEK1 CHGA CHGB CHIA CHM CHML CHMP4C CHMP6 CHN2 CHODL CHRDL2 CHRNA9 CHRNE CHST1 CHST2 CILP CIMIP2B CIMIP4 CISD3 CIT CITED1 CKAP4 CKB CKS2 CLASP1 CLC CLCA4 CLCC1 CLCN4 CLDN1 CLDN10 CLEC12A CLEC1A CLEC5A CLIP4 CLOCK CLP1 CLPS CLU CMTM7 CMYA5 CNOT6L COA4 COL28A1 COL4A5 COL4A6 COL6A2 COL6A5 COL8A1 COMMD10 COPZ2 COQ10B COQ2 COQ4 COQ8A COTL1 COX15 COX5B COX6A2 COX6B1 COX8A CPD CPE CPEB2 CPEB4 CPM CPNE3 CPPED1 CPT1B CPXM1 CPXM2 CRABP2 CRISPLD1 CRLF2 CRYAB CSF1 CSF2RB CSF3R CSRP1 CST3 CTNNAL1 CTSB CTSC CTSS CTSZ CWC25 CX3CR1 CXCL1 CXCL16 CXCR4 CXCR5 CYB5D2 CYBB CYC1 CYCS CYP2J2 CYP4B1 CYREN CYRIA CYSLTR1 D2HGDH DAAM1 DACT1 DAGLA DAPK3 DBNDD2 DCAF10 DCAF15 DCAF4 DCDC1 DCLK3 DCSTAMP DCTPP1 DCUN1D4 DDI2 DDIT3 DDIT4 DDR1 DDT DEFB1 DENND4A DENND5B DEPDC7 DEPTOR DGKA DHCR7 DHDDS DHH DHODH DHRS4 DHRS9 DHX37 DHX57 DKK2 DLG4 DLK1 DMD DMTN DNAJB9 DNAJC2 DNASE1L3 DNPEP DOCK1 DOK3 DPP3 DPP6 DPP7 DPP8 DRC4 DST DTX2 DUS1L DUSP1 DUSP23 DUSP26 DXO DYNC1LI1 DYNLL1 DYNLT3 E4F1 EBP EBPL ECHDC1 ECI2 EDEM3 EDNRB EEF1E1 EEF2K EFNA1 EFNB2 EFR3A EGFL7 EGR1 EHHADH EIF2AK2 EIF4EBP2 ELAC2 ELAPOR2 ELK4 ELMO3 ELP4 ELP5 ENDOG ENHO ENOX1 ENOX2 EOGT EPB41 EPB41L4A EPHX2 EPYC ERAP2 ERBB2 ERC1 ERVW-1 ESRRA ESRRB ESRRG ETV2 EVC EVI2A EVPL EXD1 EXOSC4 EXOSC5 EYA1 F8A1 FAAH FABP9 FADD FADS3 FAM117B FAM131C FAM135A FAM13A FAM151B FAM162B FAM167B FAM168A FAM180A FAM20A FAM20B FAM20C FAM234A FANCG FARS2 FAS FASTKD4 FBXL2 FBXL4 FBXL6 FBXO32 FBXO40 FBXO45 FBXW2 FBXW9 FCER1G FDX2 FERMT3 FEZ1 FGD2 FHIP2A FHL3 FHOD1 FHOD3 FKBP10 FKBP5 FKBP7 FLT4 FMO1 FMO2 FOLH1 FOLR1 FOSB FOXN2 FOXO1 FRRS1 FRYL FSTL5 FZD10 FZD2 FZD6 GAB2 GADD45B GADD45G GADL1 GALC GALNT15 GALNT18 GATB GATC GATD1 GBA1 GCA GCNT3 GCNT4 GDF11 GDPD5 GEMIN4 GFPT1 GIMAP8 GIPC3 GJA9 GLIS2 GLTP GLUL GMFB GMFG GMIP GMPPA GMPR GNPNAT1 GOLPH3L GPAM GPC1 GPC6 GPD2 GPNMB GPR137B GPR157 GPR176 GPR180 GPR183 GPX3 GRAMD2A GRHPR GRIA3 GRN GRPEL2 GRSF1 GRWD1 GSC GSK3B GSKIP GSN GSR GSS GSTM1 GSTM5 GTF2F2 GTF2H2 GTPBP10 GUCA1A GUCY1A2 GULP1 H2AC4 H2BC18 HAAO HABP2 HACD1 HACL1 HACL2 HAL HAP1 HBB HCFC1R1 HCLS1 HDHD5 HEBP1 HIPK3 HIVEP3 HK1 HK2 HK3 HLA-DRA HLF HMGA1 HMGN1 HMOX2 HOMER1 HOMER2 HOMER3 HOXA10 HOXC10 HOXC6 HOXC8 HPSE2 HS6ST2 HSD11B1 HSD17B11 HSDL2 HSPA5 HSPB1 HSPB3 HTATIP2 HTRA4 HUS1 HYCC2 IDI1 IER3 IFI6 IFIT5 IFNW1 IGFBP6 IGFN1 IGSF1 IGSF3 IL10RB IL13RA2 IL15RA IL17RD IL1R2 IL20RB IL34 IL6ST IL7R IMMP2L IMPA2 IMPDH1 INPP4A INPP5J INTS2 INTU INVS IP6K3 IRAK3 ISLR ISOC2 ITGA1 ITGB1BP2 ITGB2 ITGB6 ITIH3 ITM2A ITPRID2 IYD IZUMO1 JADE1 JCHAIN JMY JUN KANK1 KAT5 KCNC1 KCNH3 KCNK5 KCNN3 KCNQ1 KCNQ5 KCNS3 KCTD17 KCTD2 KCTD21 KIDINS220 KIN KIT KITLG KLF15 KLF3 KLF9 KLHDC1 KLHDC10 KLHL15 KLHL23 KLHL24 KLHL28 KLHL31 KLHL41 KLHL7 KMT2A KMT2C KRAS KRT25 KRT27 KRT8 KRT80 KY L2HGDH LAPTM5 LARP1B LARS2 LATS1 LCLAT1 LCOR LCP1 LDHA LDHD LDLR LEMD2 LENG1 LEP LGALS12 LGALS3 LGMN LHPP LILRB3 LIMCH1 LIN37 LITAF LMBRD2 LMCD1 LMNTD1 LNPEP LNX2 LONRF2 LPAR6 LPXN LRIG2 LRP3 LRP4 LRPAP1 LRRC2 LRRC4 LRRC55 LRRC59 LRRIQ3 LRRK1 LRRN3 LSM1 LSM6 LTBP3 LTBP4 LUZP1 LY6E LY6G6F LYPD1 LYVE1 MACROD1 MAFG MAGED2 MAGT1 MAK MAL2 MAMDC2 MAN2A1 MAP10 MAP2K3 MAP2K5 MAP2K6 MAPDA MAPK10 MAPK9 MAPKAPK3 MASP1 MAST4 MBD5 MBNL2 MBP MCM4 MCM5 ME1 ME3 MECR MED10 MED12L MED13 MED8 MEOX1 MET METRNL METTL2A MFN2 MFNG MICAL2 MICOS13 MIEF2 MIER3 MIGA2 MKX MLF1 MLXIP MMP12 MNS1 MOCS1 MOSPD1 MOV10L1 MPEG1 MPND MPRIP MRC1 MRE11 MRGBP MRPL14 MRPL16 MRPL32 MRPL41 MRPL44 MRPL55 MRPL58 MRPS18B MRPS18C MSC MSR1 MSRA MT-ATP6 MT-ND4L MTFP1 MTHFD1 MTMR7 MTMR9 MTUS1 MUS81 MVB12B MVD MYADM MYBPH MYEF2 MYMK MYO18A MYO1B MYO9A MYOC MYOM1 MZT2A NAAA NABP1 NALCN NAP1L3 NAT9 NCF2 NCOA7 NCS1 NDUFB9 NDUFV3 NEDD1 NEDD4L NEDD8 NEIL2 NEK7 NELFCD NEU1 NFAM1 NFATC3 NFE2L1 NFE2L3 NFIL3 NFKB2 NFKBIA NFKBIZ NGFR NHERF2 NHP2 NKG7 NLRP3 NMNAT1 NMNAT3 NNAT NOL3 NOP53 NOS3 NPC1 NPM3 NPR3 NR2C2 NR4A2 NR4A3 NRN1 NSD3 NSMCE3 NT5E NTMT1 NTRK2 NTRK3 NUDT6 NUDT7 NUP188 NUP205 NUPR1 NXT2 OAZ3 ODC1 OGDHL OGFOD2 OLFM1 OPA3 OPLAH OR6K6 OSBPL6 OTUD4 OVCA2 OXNAD1 OXR1 OXSM P2RX4 P4HA3 PAAF1 PADI2 PAK2 PAM16 PAPPA2 PAQR3 PARP11 PARVB PBLD PBX1 PCDH11X PCDH9 PCDHAC2 PCDHB3 PCGF5 PCLAF PCNP PCNX1 PCTP PDCD6 PDE1C PDE4D PDE4DIP PDE7B PDF PDHB PDK3 PDLIM4 PDRG1 PDSS2 PDZD8 PDZK1IP1 PEAK1 PELO PENK PER1 PEX3 PFKFB1 PFKFB3 PGAP6 PGM2 PGM2L1 PGPEP1 PHACTR2 PHC3 PHF21A PHF6 PHGDH PHKA1 PHPT1 PIBF1 PICK1 PIGF PIGM PIGQ PIGT PIGY PIK3R3 PILRA PINK1 PIP PITX3 PKIG PKN3 PKNOX2 PLA2G6 PLAAT4 PLAC9 PLAG1 PLAUR PLBD1 PLCD1 PLCH2 PLEK PLEKHA2 PLEKHF1 PLEKHO1 PLIN5 PLOD3 PLPP6 PLTP PM20D1 PMM1 PNMA1 PNPLA3 POGLUT3 POLH POLL POLR1D POLR2L POLR3H POLRMT POP4 POPDC1 POPDC2 PPARD PPARGC1A PPFIBP2 PPIA PPIL3 PPL PPM1J PPM1K PPM1L PPP1R13B PPP1R13L PPP1R15A PPP1R9A PPP2R3A PPP4R4 PRAM1 PRDM5 PRDX1 PREPL PREX2 PRG4 PRICKLE3 PRKAA2 PRKAB2 PRKACB PRKAG2 PRKAR2A PRKCI PRKRA PRPS2 PRRG1 PRRG2 PRRG4 PRTFDC1 PRUNE2 PSCA PSENEN PSMB3 PSMG3 PSPH PSTPIP2 PTBP3 PTDSS1 PTGES2 PTGR1 PTGR2 PTPMT1 PTPN1 PTPN11 PTPN2 PTPN4 PTPRE PURG PUS1 PWWP3B PYCARD PYGO1 PYM1 QDPR QSER1 QTGAL RAB11FIP2 RAB17 RAB4B RABAC1 RAD50 RAD51B RAD51D RAD52 RAD54B RAMP3 RAP1GDS1 RAP2B RAPGEF5 RASA4 RASGEF1A RASGEF1B RASSF4 RBMS3 RC3H1 RCAN1 RCE1 RCN1 RCN2 RCSD1 RDH16 RDH5 REC8 RELB REXO4 RFNG RFTN2 RFX7 RGCC RGMB RGS14 RGS17 RGS19 RGS2 RGS22 RGS3 RHBDF2 RHCG RHEBL1 RHOBTB3 RIMKLA RNASEH2B RNF115 RNF125 RNF157 RNF32 RNF38 RNF41 RNF8 RPA2 RPE RPL22L1 RPL27 RPL32 RPRD1A RPS15 RPS19BP1 RPS26 RPS27 RPS6KA1 RPS6KL1 RPS9 RPSA RRAGD RREB1 RRM2B RRP9 RSPO3 RTP4 RUNDC3B RUNX1 RXFP1 S100A12 S100A3 S100A4 S100A9 SAC3D1 SBNO1 SCAMP1 SCD SCGB2A2 SCIN SCN2A SCN3B SCRN2 SDC4 SDHAF1 SEC23A SELENBP1 SELENOS SELENOW SEPHS1 SEPTIN11 SERF1A SERPINA1 SERPINB6 SERPINE2 SERPINH1 SF3A2 SF3B4 SFRP5 SGCB SGCG SGMS2 SGPL1 SGSH SH2D4A SH2D6 SH3BP5 SHB SHMT1 SHROOM1 SHROOM3 SIGLEC10 SINHCAF SIRT7 SIX4 SKP2 SLA SLAMF7 SLC10A4 SLC11A1 SLC12A2 SLC16A13 SLC16A2 SLC17A5 SLC22A17 SLC25A1 SLC25A15 SLC25A25 SLC25A36 SLC25A38 SLC25A39 SLC25A4 SLC25A5 SLC25A6 SLC26A11 SLC26A7 SLC2A4 SLC2A5 SLC30A4 SLC35A2 SLC35A3 SLC36A2 SLC37A4 SLC39A14 SLC3A2 SLC44A5 SLC46A3 SLC4A11 SLC4A4 SLC5A6 SLC6A8 SLC7A1 SLC7A2 SLC9A2 SLCO3A1 SLIT2 SLIT3 SLPI SMAD5 SMAP2 SMG1 SMIM3 SMPD1 SMPDL3A SMPX SMU1 SMURF2 SMYD1 SMYD2 SNAP91 SNCA SNCG SNTB1 SNX10 SNX13 SNX21 SNX22 SOBP SOCS7 SOHLH2 SORT1 SOX6 SPECC1 SPEF2 SPHK1 SPI1 SPIN1 SPIN3 SPOPL SPSB3 SPSB4 SPTY2D1 SQSTM1 SREBF2 SRXN1 SSH2 SSNA1 ST14 ST6GALNAC4 ST8SIA2 ST8SIA4 ST8SIA5 STARD10 STC1 STEAP4 STIMATE STIP1 STMN4 STN1 STOML3 STT3A STX3 STYX SUCLA2 SUCLG2 SULT1A1 SUN2 SURF2 SUV39H2 SYCP2 SYCP2L SYNE2 SYNGAP1 SYT15 TAB3 TACR1 TAF7 TAGLN TAMALIN TBC1D4 TBC1D5 TBX1 TBX18 TCEAL1 TCF4 TCF7L1 TCIRG1 TCN2 TCP11 TCP11L1 TENM4 TENT5B TES TET1 TGFB3 THAP1 THAP7 THBS1 THYN1 TIAM2 TIGD1 TIMELESS TIMM13 TIMM17A TIMP3 TIMP4 TINAGL1 TIPE3 TLE4 TLR8 TLR9 TM2D2 TM4SF18 TM4SF19 TM7SF3 TMEM106B TMEM120B TMEM121 TMEM123 TMEM134 TMEM144 TMEM187 TMEM201 TMEM209 TMEM25 TMEM33 TMEM38A TMEM51 TMEM63A TMEM64 TMEM71 TMEM88 TMEM9 TMPO TNFRSF12A TNFRSF1B TNKS2 TNNI1 TOMM40 TP53 TP53INP1 TPK1 TPM1 TPRA1 TRADD TRAF6 TRAFD1 TRAM2 TRAP1 TREH TREM2 TRIM33 TRIM47 TRIM54 TRIM63 TRMT10A TRMT2A TSC22D3 TSHZ2 TSPAN13 TSPAN17 TSPAN4 TSPO TSSK4 TST TTC16 TTC23 TTC28 TTC7A TTC9 TTLL7 TTYH2 TUBA8 TUT4 TXLNB TYROBP TYSND1 TYW3 UBASH3B UBE2E3 UBE2J2 UBXN2A UCHL1 UCK1 UCK2 UCN UEVLD UGP2 UGT1A1 UHMK1 UQCR11 USF3 USP45 UTP11 VAMP4 VAV1 VEGFA VGLL2 VIPR2 VMA21 VMA22 VOPP1 VPS13A VPS18 VPS41 VPS72 VRK3 WASHC4 WDR43 WDR46 WDR7 WDR83 WDR93 WFIKKN2 WFS1 WIPI1 WSCD1 XIAP YAP1 YPEL2 YRDC YTHDC2 ZBED4 ZBTB16 ZBTB25 ZBTB44 ZC3H11A ZC3H6 ZCCHC14 ZCCHC2 ZDHHC9 ZFAND2A ZGPAT ZKSCAN1 ZMAT5 ZMYM4 ZNF160 ZNF208 ZNF277 ZNF326 ZNF41 ZNF473 ZNF581 ZNF609 ZNF697 ZNF711 ZNF740 ZNF746 ZNF75D ZYG11B
Column: pone.0184120.s028.xlsx-Sheet1-Unnamed_5
Caption: were differentially expressed across at least two breeds in adipose and muscle tissues, respectively (**S11 Table**)  Statistics of the DEGs from adipose and muscle tissues.(XLSX)  Click here for additional data file

Genes (846): ABCB8 ABCE1 ABHD11 ACACA ACBD3 ACO1 ACOX3 ACTG2 ACTN4 ACY1 ADAM8 ADAMTS18 ADAMTSL3 ADAMTSL4 ADAP2 ADGRD1 ADIPOQ ADK AFDN AGGF1 AHCTF1 AHCYL2 AIMP1 AKR1A1 ALDH18A1 ALDH3B1 ALDH4A1 AMBN AMOTL2 AMPD3 ANKRD12 ANKRD17 ANKRD39 ANXA4 AP1G2 AP3M1 APBB1IP APBB3 APCDD1 APLF APOLD1 APPBP2 ARAP3 ARHGAP30 ARHGAP33 ARHGAP45 ARHGDIB ARHGEF25 ARID4A ARID4B ARL13B ASNSD1 ATG2A ATG4A ATG4C ATP2A3 ATP2B1 ATRX AXL AZI2 BASP1 BAZ1B BBX BCAP29 BCL2L2 BCL6B BEX1 BIRC2 BMP7 BMS1 BOD1L1 BPTF BRD10 BRD7 BRIX1 BTAF1 BUD13 BUD31 C1GALT1 C1QA C1QB C1QC C4BPA C9 CADM3 CALR CAMK4 CAND1 CAP1 CAPG CAPN7 CAPRIN1 CASP9 CASS4 CBX3 CCAR1 CCDC117 CCDC39 CCDC47 CCDC82 CCDC9 CCDC90B CCL1 CCL3 CCN1 CCR1 CCT2 CCT8 CD164 CD180 CD1A CD2 CD209 CD28 CD68 CD93 CD96 CD99L2 CDC37L1 CDK9 CEBPZ CENPE CEP120 CEP162 CEP57 CEP68 CEP83 CEP95 CERCAM CETN3 CFDP1 CHD1 CIDEA CIRSR CISD3 CLASP2 CLINT1 CLIP1 CLK1 CLK3 CLK4 CNN1 CNOT10 CNOT7 CNPY2 COL14A1 COL1A1 COL4A5 COL6A2 COP1 COPB1 COPB2 COPS2 COPS3 COPS5 COTL1 CPM CRBN CRY1 CSAD CSDE1 CSE1L CSF3R CSPP1 CTBP1 CTBP2 CTDNEP1 CTSB CTSS CTSZ CUL1 CUL2 CUL3 CUL4B CUL5 CUX1 CWC22 CWC27 CWF19L2 CXCL10 CYBB CYC1 DAGLB DAXX DBN1 DCAF1 DCAF13 DCN DDT DDX1 DDX17 DDX5 DDX50 DDX60 DEK DHRS7 DHX40 DNAJA1 DNAJA2 DNAJB9 DNAJC2 DNAJC25 DNAJC8 DNAJC9 DNASE2 DNTTIP2 DOCK10 DOCK2 DOCK8 DOK2 DPP9 DPY19L4 DTWD1 DUSP2 DUSP3 DYM DYNC1I2 ECHDC1 ECPAS EEA1 EED EEF1A1 EEF1AKMT3 EFNA1 EGR1 EGR2 EHD2 EHHADH EIF1AX EIF2S1 EIF2S2 EIF3A EIF3J EIF3M EIF4E EIF4G3 ELF2 ELF4 ELOA EMC2 EMILIN2 EPB41 ERGIC2 ERO1A ERP44 ESAM ESF1 EXOC1 EXOC2 EXOC4 EXOSC9 F2RL2 FABP7 FADS3 FAM168B FBN1 FBXO11 FBXO6 FCER1G FCHO1 FERMT3 FGD2 FGG FHIP1B FHOD1 FIP1L1 FKBP3 FNIP1 FOS FOSB FTSJ3 FUT8 FXR1 FXYD5 FZD2 GABRA3 GAK GALNT6 GBP7 GC GIGYF2 GIMAP8 GLIS2 GMIP GNPDA2 GOLIM4 GOLPH3L GPATCH11 GPBP1 GPNMB GRIA3 GRIN3A GSAP GSN GSR GSS GSTK1 GTF2A1 GTF2A2 GTPBP6 GUF1 HAL HAUS2 HBP1 HCLS1 HDAC2 HERC4 HIC2 HK3 HMBOX1 HMGXB4 HMOX1 HNRNPA3 HNRNPC HNRNPH3 HNRNPU HNRNPUL2 HSD17B12 HSDL2 HSP90B1 HSPA4 HSPH1 HTATSF1 HTT IDI1 IDO1 IER2 IFI30 IFI44 IFT52 IFT74 IFT81 IGHMBP2 IGIP IL1RN IL2RB IL2RG IL38 IL7R IMPDH2 INPP5D INTS3 IPO4 IPO7 IRGQ ISM1 ITGA11 ITGA4 ITGB2 ITGB4 ITGB5 ITPKB ITPRIPL2 IWS1 JCHAIN JMJD1C JRKL KCNA3 KCNMB1 KIF1B KIFAP3 KLF4 KLHDC2 KLHL31 KMT5B KRCC1 KRIT1 KRT74 KRT81 KRTAP11-1 LAG3 LAMP3 LAPTM5 LARP7 LCP1 LCP2 LENG1 LENG8 LEP LGALS3 LGMN LILRB3 LIMD1 LITAF LMAN1 LMBRD1 LPAR1 LRPPRC LRRC32 LRRFIP2 LUC7L3 LY9 LZTFL1 LZTR1 MAK16 MAML1 MAN2C1 MANF MAP1LC3B MAP3K14 MAPK8 MATN4 MATR3 MAVS MBD3 MDN1 ME1 MED10 METAP2 METTL3 MFAP1 MFAP5 MFN1 MFNG MGAT3 MICALL1 MIOS MKLN1 MNAT1 MOB3C MON1B MORC2 MORC3 MORF4L1 MPDU1 MPEG1 MPHOSPH10 MRC2 MROH1 MRPL1 MRPL11 MRPL28 MRPS18C MRPS31 MRRF MT-ND4L MTREX MTSS1 MUL1 MYL9 MYNN MYO1F MYSM1 N4BP2L2 NAA15 NAA25 NABP1 NACC1 NAMPT NAP1L1 NASP NCKAP1 NCKAP1L NCKAP5L NCOR2 NDUFS1 NECTIN2 NEDD4 NEK4 NFE2L3 NFIB NINJ1 NIPBL NKG7 NLRC5 NNT NOD2 NOL11 NOL8 NOS3 NPEPL1 NR2F6 NRDC NRROS NSRP1 NTRK2 NUCLEOLIN OCIAD1 ODC1 ODF2L OGDH OLA1 ORC5 OSBPL9 OTULINL OXSR1 PABPC1 PABPC4 PABPN1 PAIP1 PAN2 PAPSS1 PAQR6 PAXBP1 PBRM1 PCDH1 PCM1 PCOLCE2 PCYOX1 PDE2A PDGFRB PDIA4 PDLIM2 PDS5B PEA15 PEAR1 PEBP1 PEF1 PEX5 PGK1 PHC2 PHF14 PHKB PHPT1 PHTF2 PIAS3 PIK3AP1 PIK3C2B PIK3CA PIK3R5 PIP PISD PITPNM2 PKN3 PLA2G2D PLEKHA8 PLPPR2 PLSCR3 PLXNC1 PMPCB PMS1 PNISR PNPLA7 PNPLA8 POLM PPIG PPIL3 PPIL4 PPP1R12A PPP1R16B PPP1R1B PPP2R1A PPP2R5A PPP3CB PPP4R2 PPP4R3B PPP6R1 PPWD1 PRELID1 PRP4K PRPF18 PRPF38B PRPF39 PRRC2C PRTN3 PSEN2 PSIP1 PSMB3 PSMC2 PSMC6 PSMD6 PTEN PTGES3 PTPN12 PTPN2 PTPN6 PTPRC PYROXD1 RAB18 RAB3D RAB3GAP1 RAB4B RAB5C RABEP1 RABGGTB RAD50 RAD52 RARS2 RASA1 RASSF4 RB1 RB1CC1 RBAK RBBP6 RBL2 RBM27 RBM33 RBM39 RBM42 RBM4B RBM6 RBPMS2 RDX REC8 RECQL5 REXO4 RFC1 RGS10 RHOA RHOBTB1 RICTOR RIF1 RIN3 RING1 RIOK2 RIPK2 RIPOR1 RNF146 RNF2 RNMT RNPEP ROBO1 ROBO4 ROCK2 RPAP2 RPGRIP1L RPL22 RPL39 RPS6KA1 RPS6KB1 RPS6KL1 RSAD2 RSBN1L RSKR RSL24D1 RSRC2 RUNX1 RWDD1 RWDD3 RYK S100A9 S1PR1 S1PR5 SAA2 SAFB SAFB2 SAMD1 SAMSN1 SARNP SBDS SCAF11 SCGB1D2 SCGB3A2 SCIN SCN3A SCNN1D SDCCAG8 SDHA SDK2 SDR16C5 SEC62 SEC63 SERBP1 SERPINF1 SET SF3A2 SF3B1 SGCB SH2B3 SH3TC1 SHPRH SHTN1 SIRT1 SKIC3 SLAMF6 SLC11A1 SLC12A2 SLC15A3 SLC25A39 SLC2A5 SLC2A8 SLC30A9 SLC35A1 SLC43A2 SLC7A1 SLIT2 SLPI SLU7 SMAD4 SMARCA1 SMARCAD1 SMARCB1 SMARCE1 SMC3 SMC4 SMPDL3A SNED1 SNRPE SNW1 SNX1 SOD1 SOS1 SP140 SP2 SPATA2 SPECC1L SPI1 SPINK1 SREK1 SREK1IP1 SRP54 SRP72 SRPX SSB SSU72 ST13 ST7L STAC2 STAG2 STAT1 STK3 STRN3 STXBP3 SUB1 SUCLG2 SUGT1 SUPT16H SUPT20H SUZ12 SYF2 SYNCRIP TADA2A TADA3 TAF11 TAF2 TAF7 TAF9 TAP1 TAS1R3 TBC1D15 TBC1D16 TBC1D23 TCEA1 TCIRG1 TCN1 TDRD3 TESPA1 THBS3 THOC1 THOC2 THOC7 THUMPD3 TIA1 TLCD3A TLE1 TM4SF18 TM9SF2 TM9SF3 TMEM100 TMEM127 TMEM135 TMEM38A TMEM64 TMF1 TNS3 TOGARAM1 TOMM70 TOP1 TOP2B TOP3B TOPORS TPT1 TRADD TRAPPC8 TREH TREX1 TRIM28 TRIP11 TRMT1 TRMT1L TSLIG1 TSPAN12 TTC14 TTC17 TTYH2 TXNRD1 TYROBP U2SURP UBA3 UBASH3A UBASH3B UBE2N UBE3A UBE4B UBR1 UPF2 UPF3B USO1 USP15 USP47 USP48 USP7 VAV1 VDAC1 VIRMA VLDLR VPS35 VPS4B VPS54 WAC WAPL WASHC4 WDR26 WDR44 XPO1 XPOT YME1L1 YPEL3 YTHDC1 YY1 ZBED1 ZBED5 ZBTB11 ZC3H11A ZC3H13 ZC3H15 ZDHHC12 ZFC3H1 ZFP30 ZFP36 ZFP62 ZFR ZFYVE16 ZHX1 ZMYM4 ZMYND11 ZNF189 ZNF208 ZNF280D ZNF283 ZNF436 ZNF518A ZNF618 ZNF628 ZNF638 ZNF639 ZNF654 ZNF687 ZNF692 ZNF75D ZNF76 ZNF91 ZNHIT6 ZRANB2 ZUP1 ZZZ3
Column: pone.0184120.s032.xlsx-Sheet1-Unnamed_3
Caption: regions and 102 and 7 genes were DEGs, in adipose and muscle tissues, respectively (**S15 Table**)  The information of hub genes from the significant traits correlated with adipose and muscle modules.(XLSX)  Click here for additional data file

Genes (19): ABHD17C ADAT2 CCL5 DNPH1 FAM151B FCMR GNAI2 GPR33 KRT26 NGEF RAB2A RGSL1 RHBDL3 RSPH4A SELENOS SYNGAP1 TAF8 TXNDC5 ZNF142
Column: pone.0184120.s034.xlsx-Sheet1-Unnamed_2
Caption: in adipose and 42 genes for 16 traits in muscle that satisfy these criteria (**S17 Table**)  Genes coupling QTL region and phenotypic traits.(XLSX)  Click here for additional data file

Genes (5): CCL24 FAAH GJA9 IYD SLC2A5
Column: pone.0184120.s025.xlsx-Sheet1-S8_Table_Primer_sequences_used_for_qPCR
Caption: (RNA-seq), we randomly selected five DEGs (GJA9, FAAH, SLC2A5, CCL24, and IYD) for qPCR (**S8 Table**)  Primer sequences used for qPCR.(XLSX)  Click here for additional data file

Paper: PMC5587268
